Source: Rummagene, which extracts columns of genes from supplementary tables. Genes are given as human symbols even where the study used another organism, and not in the table's order.

Genes (6): B2M HMBS HPRT1 RPL13A RPL32 SDHA
Column: 1471-2407-9-309.nxml--HCC_Cirrhosis
Caption: gene in the set of samples were calculated (see Additional file 6 and Table **4**)  The ranking of reference gene expression stability in set of human liver tissuesHPRT1SDHAB2MRPL13AHMBSRPL32ACTB, HSP60

Genes (8): ACTB B2M CDC73 HMBS HSPD1 RPL13A RPL32 SDHA
Column: 1471-2407-9-309-S3.doc-0-Symbol
Caption: reference genes obtained from published literature: beta-2-microglobulin (B2M), hypoxanthine phosphoribosyl-transferase I (HRPT1), ribosomal protein L**3**  Additional file 38 reference genes evaluated in this study. Description of the function and chromosomal localization of the 8 reference genes evaluated in the study  Click here for file

Paper: PMC2742551
